Source: Rummagene, which extracts columns of genes from supplementary tables. Genes are given as human symbols even where the study used another organism, and not in the table's order.

Genes (30): MYOD1, MMP7, BMP2, MMP3, PPARA, TBX2, GAPDH, MMP14, SOX9, LGR5, MLIP, MMP9, NEB, IRS4, MMP13, CXCL8, MMP2, ID2, NOTCH4, FIBIN, MYOG, SP7, SMAD9, ID1, ADAMTS1, ACTC1, CDH9, NOG, PAX7, FREM2
Column: 13287_2026_5192_MOESM1_ESM.docx-0-Gene

Genes (14): FIBIN, CDH9, NOG, ID1, ID2, BMP2, TBX2, SMAD9, NOTCH4, IRS4, FREM2, ACTC1, MLIP, CXCL8
Column: 13287_2026_5192_MOESM1_ESM.docx-5-Gene_name

Genes (8): ID1, SMAD9, CXCL8, LGR5, TBX2, NOG, BMP2, ID2
Column: 13287_2026_5192_MOESM1_ESM.docx-6-node1; 13287_2026_5192_MOESM1_ESM.docx-6-node2

Paper: PMC13689189
